Paper: PMC7096369
Source: Rummagene, which extracts columns of genes from supplementary tables. Genes are given as human symbols even where the study used another organism, and not in the table's order.

Column: 401_2019_Article_2122.nxml--Gene
Caption: = 10 without neurological or neuropathological lesions were processed in parallel. RNA integrity and **2**  Gene symbols and TaqMan probes used in frontal cortex and subcortical white matterALDH1L1AQP4CNPGFAPGJA1GUS-βMAGMALMBPMCT1MOBPMOGMPC1MYRFNG2OLIG1OLIG2PLP1SLC1A2SLC2A1SOX-10UCP4UCP5YKL40
Genes (22): ALDH1L1, AQP4, CHI3L1, CNP, CSPG4, GFAP, GJA1, MAG, MAL, MBP, MOBP, MOG, MPC1, MYRF, OLIG1, OLIG2, PLP1, SLC1A2, SLC25A14, SLC25A27, SLC2A1, SOX10
